Paper: PMC6446069
Gene lists read by software from the paper's tables and supplementary files (Rummagene). Names were converted to human gene symbols, whatever the organism studied; row order is not kept.

Column: fgene-10-00256.nxml--DH
Caption: Our method was used to identify the 47 gene biomarkers that are listed in **Table 3**  Gene biomarkers for each class vs. the Rest at each nodeC14orf166ZFP91BU753119ARPC3OSTCAI376590OR2B3DSCAM
Genes (9): AKIP1, ANKLE1, CDC42BPG, CEP128, FAM114A1, FGF16, MGA, OR2G6, UPF3B

Column: fgene-10-00256.nxml--DR
Caption: Our method was used to identify the 47 gene biomarkers that are listed in **Table 3**  Gene biomarkers for each class vs. the Rest at each nodeC14orf166ZFP91BU753119ARPC3OSTCAI376590OR2B3DSCAM
Genes (11): ASAP1, ASXL1, ATL1, FAM170B, FBXO41, FOSB, METTL2A, PDCD7, TRPC5, WIPI2, ZNF121

Column: fgene-10-00256.nxml--LH
Caption: Our method was used to identify the 47 gene biomarkers that are listed in **Table 3**  Gene biomarkers for each class vs. the Rest at each nodeC14orf166ZFP91BU753119ARPC3OSTCAI376590OR2B3DSCAM
Genes (8): AKT1S1, ARFGAP2, CD36, CLASRP, CPPED1, CT47A1, DYNLRB1, VAMP4

Column: fgene-10-00256.nxml--DS
Caption: Our method was used to identify the 47 gene biomarkers that are listed in **Table 3**  Gene biomarkers for each class vs. the Rest at each nodeC14orf166ZFP91BU753119ARPC3OSTCAI376590OR2B3DSCAM
Genes (6): FBRSL1, ICOSLG, INPP5F, PRPS1, SAR1A, SFMBT2

Column: fgene-10-00256.nxml--LR_and_LS
Caption: Our method was used to identify the 47 gene biomarkers that are listed in **Table 3**  Gene biomarkers for each class vs. the Rest at each nodeC14orf166ZFP91BU753119ARPC3OSTCAI376590OR2B3DSCAM
Genes (6): ARPC3, DSCAM, OR2B3, OSTC, RTRAF, ZFP91
